Paper: PMC8429587
Source: Rummagene, which extracts columns of genes from supplementary tables. Genes are given as human symbols even where the study used another organism, and not in the table's order.

Column: 41598_2021_Article_97390.nxml--Gene_mRNA
Caption: was evaluated in DCIS and invasive carcinoma using the first set of samples including **1**  List of top 20 genes with a significant fold change between DCIS and invasive carcinomaCXCL10LAG3IL32CXCL9PDCD1LG2CD96SH2D1ACD5TAP1HLA-DRACCL5STAT1PLAUHLA-DPA1C1SCXCR4BIRC5CK1VCAM1CXCL2
Genes (19): BIRC5, C1S, CCL5, CD5, CD96, CXCL10, CXCL2, CXCL9, CXCR4, HLA-DPA1, HLA-DRA, IL32, LAG3, PDCD1LG2, PLAU, SH2D1A, STAT1, TAP1, VCAM1

Column: 41598_2021_97390_MOESM2_ESM.docx-0-Gene
Caption: the genes revealed a significant difference in expression between DCIS and invasive carcinoma. However, **S1**  Supplementary Tables
Genes (20): BAX, BIRC5, CCL18, CDK1, CFI, CXCL1, CXCL10, CXCL2, CXCL9, CXCR4, F12, GTF3C1, HLA-DRA, IL6R, LAG3, LTF, MAP2K4, PLAU, S100A8, TFRC

Column: 41598_2021_97390_MOESM2_ESM.docx-1-Gene
Caption: the genes revealed a significant difference in expression between DCIS and invasive carcinoma. However, **S1**  Supplementary Tables
Genes (20): APOE, BMI1, C1S, CCL5, CD83, COL3A1, CSF3, CTSS, CXCL10, CXCL9, FCGR2A, GPI, HLA-A, IFITM1, IFNAR2, LCP1, PDGFRB, PLAU, SERPING1, TRAF3
